Gene lists read by software from the paper's tables and supplementary files (Rummagene). Names were converted to human gene symbols, whatever the organism studied; row order is not kept.

Genes (30): ACAA2, ACLY, ACSF2, ACSL4, AK2, ALDOA, CPT2, CS, ENO1, FASN, G6PD, GAPDH, GPI, GPX4, HADHA, IDH2, LDHA, LPCAT2, MDH2, ME2, PC, PCK2, PDHA1, PFKP, PGAM1, PGK1, PHGDH, PIK3C3, PKM, UGDH
Column: v1.xml-TABLE_1-Metabolism

Paper: PMC13578978
